Gene lists read by software from the paper's tables and supplementary files (Rummagene). Names were converted to human gene symbols, whatever the organism studied; row order is not kept.

Genes (7): ABHD16B CHADL CYP11B1 DNALI1 DUSP9 DVL2 HR
Column: fonc-11-620154.nxml--Genes
Caption: factors for PFS of EGFR-WT NSCLC patients by univariate and multivariate Cox regression ( **Table 2**)  Univariate and multivariate Cox regression analysis between six candidate markers and progression-free survival (PFS) after Least Absolute Shrinkage and Selection Operator (LASSO) analysisHRABHD16BCHADLCYP11B1DNALI1DUSP9DVL2

Paper: PMC7982742
